Gene lists read by software from the paper's tables and supplementary files (Rummagene). Names were converted to human gene symbols, whatever the organism studied; row order is not kept.

Genes (18): KRT16, KRT20, EGFR, HDAC1, HSPA5, KRT1, HDAC4, HSP90AB1, TP53, KRT9, KRT2, HDAC3, RB1, HDAC2, HSP90AA1, KRT19, KRT10, KRT6C
Column: mmc1.docx-0-Symbol
Caption: Supplementary material

Paper: PMC10618120
